Paper: PMC3034666
Source: Rummagene, which extracts columns of genes from supplementary tables. Genes are given as human symbols even where the study used another organism, and not in the table's order.

Column: 1297-9686-43-3.nxml--Generation
Caption: The AIL was initiated with HWS and LWS individuals from generation 40 [**1**]  Descriptive statistics for the AIL pedigreeF0 HWSF0 LWSF1F2F3F4F5F6F7F8Total
Genes (6): ATP5PF, F7, F8, F2, F5, F3
